Paper: PMC9492672 (part 11 of 35)
Gene lists read by software from the paper's tables and supplementary files (Rummagene). Names were converted to human gene symbols, whatever the organism studied; row order is not kept.

Column: 41467_2022_33140_MOESM5_ESM.xlsx-322320_3_data_set_6842449_rh6lh-OLI_Knn_m8
Caption: segregation, we identified pathways that are differentially weighted in each microglia subtype using gene module**2**  Supplementary Data 2
Genes (507): A1CF, AASS, ABCA13, ABCB9, ABHD12, ABHD3, ABI1, ACCS, ACOT9, ADAM19, ADAMTS15, ADAMTS7, ADARB2, AFAP1, AFAP1L1, AFAP1L2, AFF3, AK4, ANGEL1, ANKRD13A, ANKRD13C, ANKRD33B, ANKRD39, ANKUB1, ANO5, APBA2, ARHGAP12, ARHGAP39, ARHGAP42, ARHGEF17, ARID3B, ARL15, ARMC6, ARNT2, ARRDC3, ARSJ, ASAH2, ASAP2, ATP10D, ATP6V0A2, ATRNL1, B3GAT3, BACE2, BCAR3, BCAT1, BICD1, BICDL1, BIK, BKGD, BMPER, BORCS5, BTN2A2, C12orf42, C1QTNF1, C2CD2, C3orf70, CAB39L, CACNA1B, CACNG4, CADM1, CALCRL, CARMIL1, CASP3, CATSPERD, CCDC148, CCDC149, CCSER1, CD2AP, CDC123, CDH11, CDKL2, CEMIP2, CEP126, CFAP263, CFAP44, CHST15, CILP2, CKMT2, CLEC17A, CLEC20A, CLEC4E, CLYBL, CMTM7, CNBD2, CNTLN, COA5, COBL, COL16A1, COL9A1, COQ4, CP, CREB3L2, CRISPLD1, CRYBG3, CTDSPL, CYP11A1, CYP2C8, CYTIP, DCT, DDB2, DDX60, DDX60L, DHRSX, DIPK2A, DNAH6, DOCK7, DPYD, DPYSL5, DRD2, DSC2, DSC3, DSCAML1, DSTYK, DTNA, DUSP22, DYNLT5, ECHDC2, ECHDC3, EEIG2, EFCAB6, EFR3B, EGLN3, EHD4, EIF4E3, ELN, ELOVL6, ELOVL7, EML6, ENPP6, ETFA, EXOC6, FAM169A, FAM222B, FAR1, FBXL2, FBXO2, FBXO25, FBXO32, FETUB, FGD3, FGD4, FGF1, FGF2, FGFR2, FKBP5, FMN1, FSIP1, FSIP2, GALNT10, GALNT15, GALNT2, GALNT7, GAS2, GASK1A, GCLM, GDPD5, GFRA1, GK5, GLCCI1, GLIS1, GNAL, GNB1, GNB4, GOLM1, GPC6, GPLD1, GPR137B, GPR155, GPR180, GPT2, GRID1, GRIN2D, GSR, GSTCD, GTF2F2, HABP4, HELLS, HEPACAM2, HORMAD1, HOXA5, HOXD1, HS3ST5, HSF2BP, IFFO2, IGF2BP2, IGSF9, IMPA2, INPP4A, IPPK, IQGAP1, IQGAP2, IRAK4, ITFG2, ITGA2, ITGAV, ITGB5, ITGB8, ITPR3, IZUMO4, JADE3, JAK1, JCAD, KANK1, KCNMB4, KCNQ3, KDM6A, KIAA0319, KIAA1549, KIF18A, KIF21A, KIF26B, KIFC3, KIRREL1, KLF12, LAMA2, LATS1, LCTL, LDAF1, LDLRAP1, LETMD1, LGI4, LGR4, LHPP, LIMK2, LIPA, LMCD1, LPCAT2, LRCH1, LRCH2, LRFN5, LRIG1, LRRC4B, LRRC52, LTBP1, MAGI2, MAGI3, MAMDC4, MAN1A1, MAN1C1, MAP3K14, MAP6, MAPK10, MAPRE1, MAPRE2, MATCAP2, MATN2, MBOAT1, MBOAT2, MCC, MCM10, ME1, MEIS1, METTL15, METTL24, MGLL, MID2, MINDY4B, MMD2, MOCOS, MOGAT1, MOK, MPPE1, MPPED2, MPZL1, MRPS23, MSI2, MTCL1, MTHFSD, MTMR11, MTUS1, MTX2, MVB12B, MYLK, MYLK3, NECAB1, NECAB2, NEGR1, NETO2, NEURL1B, NFE2L3, NLRC5, NMI, NPAT, NR4A3, NRP2, NRROS, NSMCE1, NSUN3, NT5DC1, NUP42, NXPE2, ODF2L, OTOF, PALM, PALS1, PANX2, PARD3B, PARP8, PAX9, PBX1, PBX3, PCSK6, PDE2A, PDZRN3, PEAK1, PELI2, PGF, PHACTR2, PISD, PLAAT1, PLEKHA6, PLEKHA7, PLEKHD1, PLEKHG1, PLEKHH2, PLXNC1, POLN, POLR3G, PON3, PPA1, PPEF1, PPM1H, PPP1R13B, PPP2R1B, PRELID3A, PREX2, PRIMPOL, PROM1, PRTG, PRUNE2, PSD, PTPN12, R3HDML, RAB30, RAB32, RACGAP1, RAD21L1, RAI14, RALGPS2, RAPGEF1, RASAL2, RASGEF1C, RASSF3, RASSF8, RBMS3, RCAN1, RCCD1, RCOR1, RELL1, RELN, RFESD, RGMB, RGS18, RGS7, RHOBTB1, RHOBTB3, RIMKLB, RNF122, RNF180, RNF19B, RNF217, ROS1, RP1, RPS6KA3, RSPO4, RTBDN, RXRG, SALL3, SAMD4A, SASH1, SCARB1, SCD5, SCIN, SDK1, SDSL, SEC14L1, SEMA3D, SEMA4C, SEMA4F, SERPINB9, SERPINH1, SESN3, SETD7, SFMBT1, SGCD, SGMS2, SH3KBP1, SH3YL1, SIAH2, SIDT2, SKAP2, SLAMF6, SLC13A1, SLC16A10, SLC1A1, SLC22A16, SLC25A18, SLC25A21, SLC45A4, SLC6A9, SMPDL3B, SMTNL2, SNAI2, SNAI3, SNAP91, SOBP, SORBS1, SORCS1, SORD, SOX13, SOX5, SPAG8, SPATA18, SPATA6, SPIRE1, SPMIP2, SPOCK1, ST20-MTHFS, ST7, STK17A, STRIP2, STX2, STYXL1, SUFU, SYDE2, SYNE2, SYT6, TAB1, TACR3, TAF4B, TATDN3, TBC1D12, TBC1D31, TBC1D4, TBC1D8, TDRP, TEC, TEKT3, TENM2, TENM3, TES, TESK2, TGFBI, TGFBR1, TGIF1, THBS4, THSD7A, THSD7B, TMEM108, TMEM123, TMEM150C, TMEM163, TMEM182, TMEM231, TMEM232, TMEM44, TMEM51, TMEM59, TMEM64, TMPRSS11D, TMTC4, TNIP1, TNS1, TNS3, TOGARAM2, TPCN1, TRABD2B, TRAF3, TRAK1, TRIM37, TRMT9B, TRPS1, TTC23, TTLL1, TXK, UBE2U, UBTD1, UBXN2A, UCK2, UGGT2, UPK1A, VAPA, VASH1, VGLL2, VPS37B, VPS50, VWDE, WBP2NL, WDFY4, WHRN, WNT9A, WWC1, XYLT1, YAP1, YARS2, YES1, ZBTB5, ZC2HC1C, ZDHHC14, ZFAND6, ZFX, ZNF195, ZNF521, ZNF585B, ZRSR2, ZSCAN21, ZWILCH

Column: 41467_2022_33140_MOESM5_ESM.xlsx-322320_3_data_set_6842449_rh6lh-OLI_Knn_m9
Caption: segregation, we identified pathways that are differentially weighted in each microglia subtype using gene module**2**  Supplementary Data 2
Genes (512): ABCD2, ABHD16A, ABHD17A, ABLIM3, ABRACL, ACAT1, ACSL6, ACTL6B, ACTMAP, ACVR2A, ADAM11, ADAM18, ADAM7, ADCY2, ADD2, ADGRL2, AGBL4, AGT, AHNAK, ALDH1L2, ALK, AMMECR1, AMOT, ANKFN1, ANKMY2, ANKRD6, ANO4, ANOS1, ANXA1, ANXA6, AP3B2, APCDD1, AQP4, ARHGAP18, ARHGAP22, ARHGAP26, ARMH1, ARRDC4, ARSL, ASIC2, ATG4D, ATP1A4, ATP2C2, ATP6V0D1, BCAN, BEGAIN, BMPR1B, BRINP1, BRINP3, BSN, C12orf75, C15orf61, C1QL1, C1orf232, C2orf72, C3, C8orf34, CA10, CA8, CABLES1, CACHD1, CACNA1A, CACNA1C, CACNA1D, CACNA1E, CACNA1S, CACNA2D3, CACNB2, CACNG3, CADPS, CAMK2N2, CASKIN1, CBARP, CC2D1A, CCDC24, CCDC85A, CCN6, CCNJL, CD200R1, CDC23, CDH18, CDH4, CDH9, CDK15, CDON, CELF1, CELF2, CEMIP, CEP89, CERS6, CGREF1, CHCHD6, CHCHD7, CHD5, CHRDL1, CHST1, CHSY3, CLCN2, CLVS2, CMTM8, CNFN, CNTN3, CNTN4, CNTNAP2, COG4, COL13A1, COL24A1, COL4A4, CRB1, CSRNP3, CTNNA2, CTNNAL1, CTSO, CYP7B1, DAB1, DACH2, DAPK1, DCLK1, DCTN2, DCX, DENND1B, DGKE, DHX34, DIAPH2, DISP1, DISP3, DLG4, DLGAP1, DLGAP2, DMD, DNAH3, DNAJC21, DOCK8, DOK6, DPM3, DPP10, EDNRB, EFNA5, EIF2B2, ELAPOR1, ELAVL2, ELAVL4, EPHA3, EPHA4, EPHA5, EPHA6, EPHA7, EPHB1, ERICH3, ERLIN2, ETV1, EXPH5, F2R, FAAH, FADS2, FAM184A, FAM76A, FARP1, FAT3, FBLN7, FBXW9, FDXR, FGF14, FLI1, FNBP1L, FRAS1, FRAT2, FRMPD4, FYB2, GABRA2, GABRA6, GABRB1, GABRB2, GALNT13, GALNT17, GALNTL6, GART, GDAP1L1, GFAP, GFRA3, GIPC2, GLIS3, GOLGA3, GOLGA5, GPC1, GPC5, GPCPD1, GPD1, GPR158, GPR179, GPR37L1, GRAMD1B, GRIA1, GRIK1, GRIK3, GRIK5, GRIN2A, GRIN3A, GRM1, GRM5, GRM7, GUCY1A2, HAS1, HCN1, HDAC11, HDAC4, HDLBP, HDX, HECW1, HES7, HMGCLL1, HOGA1, HOMER1, HOOK1, HOXC9, HPCAL1, HRH2, HS3ST4, HS6ST2, HS6ST3, HSD11B2, HSD17B10, HSPB8, IGDCC3, IGFBP5, IGFBP6, IGSF23, IL1RAPL2, INPP4B, IQCJ, IRAK3, ITGA8, ITGA9, ITGB4, IVD, JDP2, JOSD2, JPH1, KALRN, KCNB1, KCNB2, KCND2, KCND3, KCNH3, KCNH5, KCNH7, KCNIP4, KCNJ3, KCNJ4, KCNJ6, KCNK9, KCNMA1, KCNN2, KCNQ2, KCNQ5, KCTD16, KDM5B, KHDRBS2, KHDRBS3, KIAA1549L, KLC4, KLHL1, KLHL29, L3MBTL3, LARP1B, LDB2, LGALS3, LIN7A, LIX1, LONRF2, LRP2, LRRC41, LRRC56, LRRC61, LRRC7, LRRIQ1, LRRIQ4, LUZP2, LY6E, MAMDC2, MANBA, MAP3K9, MAPK4, MCF2L2, ME3, MED12L, MGAT4C, MIIP, MLC1, MLIP, MLXIPL, MMP16, MMP24, MMS22L, MSL1, MTM1, MTUS2, MYBPC1, MYO16, MYOC, NAGK, NALF1, NAT9, NAV3, NDRG4, NDST3, NEBL, NECTIN4, NEK10, NETO1, NEU1, NLRX1, NNAT, NPL, NPM2, NREP, NRG1, NRG2, NRG3, NRSN2, NT5C2, NTN1, NTRK2, NUDT9, NUP88, NWD2, NXPE4, NXPH1, NXPH2, OBSL1, OIT3, OLFM3, OPCML, OPHN1, OPN5, OR6V1, OSBPL10, PALD1, PARD6A, PARVA, PCDHGA4, PGBD5, PGP, PHOSPHO2, PIP5K1B, PKIB, PLCB1, PLCL2, PLEKHA5, PLEKHO1, PLK1, PLOD2, PLXNA4, POU6F2, PPFIA2, PPFIA4, PPM1F, PPP4C, PPP4R4, PRR16, PSMA5, PSTK, PTCHD4, PTPRB, PTPRO, PTPRR, PTPRZ1, PYGM, R3HDM1, RAB11B, RAB17, RAB31, RAB3C, RAD54L, RAPGEF4, RAPSN, RARRES2, RASGEF1B, RASIP1, RAVER2, RBP4, RETREG3, RFX4, RGMA, RGN, RIC3, RIMS2, RIPOR3, RIT2, RNF175, ROBO2, ROR1, RORB, RPA2, RSAD1, RUNDC3B, RUNX1T1, RYR2, SAMD5, SCN3A, SCN8A, SDC3, SDHAF4, SDS, SEMA3A, SERPINE2, SESN2, SGCZ, SGSM1, SH2D3C, SHANK1, SHANK2, SHC3, SHF, SHISA7, SHISA9, SLC12A8, SLC1A2, SLC1A6, SLC25A25, SLC25A33, SLC26A4, SLC26A9, SLC30A4, SLC35F1, SLC35F3, SLC38A1, SLC4A4, SLC7A11, SLC7A8, SLCO1C1, SLCO4C1, SLIT1, SMTN, SMYD5, SNTA1, SNX12, SNX32, SOX6, SOX9, SPARC, SPHKAP, SPON1, SRPX2, SRRM3, ST6GAL2, ST6GALNAC5, ST8SIA1, ST8SIA4, STAT6, STK38L, STMN3, STRIP1, SUSD4, SVOP, SYNDIG1, SYT16, TACC2, TAF12, TAFA1, TBC1D25, TBC1D30, TCEANC2, TEKT1, TENM4, TGFBR2, TIAM2, TIMM50, TMEM132E, TMEM176A, TMEM178A, TMEM266, TMTC1, TOX, TOX3, TPD52L2, TREH, TRIM9, TRMT5, TRO, TRPM8, TSHZ2, TSPAN33, TTC39B, TVP23A, UBAP1L, UBASH3B, UBXN11, UMODL1, UNC13C, UNC79, USH2A, UTP4, UTRN, VAV3, WDR1, WDR45, WFDC3, WLS, WNK2, WNT10B, WWTR1, XKR4, ZBTB18, ZDBF2, ZEB1, ZIC5, ZNF385B, ZNF385D, ZNF653, ZNF804B, ZSCAN18

Column: 41467_2022_33140_MOESM5_ESM.xlsx-322320_3_data_set_6842449_rh6lh-OLI_Knn_m10
Caption: segregation, we identified pathways that are differentially weighted in each microglia subtype using gene module**2**  Supplementary Data 2
Genes (354): AASDHPPT, ABCC6, ABI3BP, ACSBG2, ADAMTS6, ADI1, AGBL5, AK5, AKAP14, ALDH1A2, ALDH7A1, ALOX12, ANGPT2, ANGPTL2, ANKRD54, APOBEC2, ARG2, ARRDC5, ASB16, ASIP, ASPHD1, ASPN, ATAD5, ATG101, ATP13A5, ATP8B1, BAG3, BAG4, BAZ1A, BCL2L14, BHLHE41, BICC1, BSDC1, C11orf52, C11orf65, C12orf56, C12orf57, C17orf78, C18orf63, C1orf141, C2orf42, C3orf49, C9orf57, CA6, CABYR, CAPN12, CC2D2A, CCDC152, CCDC183, CCNB2, CCNE2, CCNI2, CCNL2, CD80, CEACAM20, CENPE, CEP295, CEP57, CEP63, CERS5, CFAP57, CIBAR1, CLHC1, CLMP, CLN6, CNMD, CNTD1, CNTNAP5, COL11A1, COL19A1, COL4A3, COL6A6, CPB2, CS, CSE1L, CSRNP2, CYP3A4, DCAF10, DCAF4, DCDC1, DCDC2B, DDO, DDX42, DEK, DHX33, DIMT1, DIXDC1, DKKL1, DLEU7, DNAH9, DNAJC2, DRC9, DSCC1, DUOX1, DYDC1, E2F5, EFNA4, EIF4ENIF1, ELK3, ENKUR, ENO4, ERO1B, EXD1, FAAH2, FAM149B1, FANCI, FANK1, FBF1, FGD5, FILIP1L, FLVCR2, FMO5, FSD2, FUT7, FYCO1, GABRR2, GCNT7, GGA3, GGCX, GHR, GID4, GKAP1, GLIPR1, GLS2, GNPDA2, GPR149, GPSM2, GPX2, GRM6, GSS, HFE, HMBOX1, HMCN1, HNMT, HOXD3, HRG, HROB, HSF5, HTR2B, IFIT2, IFIT3, IGF2BP3, IGSF6, IKZF3, INSYN2A, IQCK, ITGA11, ITIH2, KBTBD12, KCNAB1, KCNH1, KCNJ13, KCNQ1, KDELR3, KLB, KLHL5, KLK4, KLK5, KRAS, KRT10, KRT12, KRT20, KRT23, LARP7, LIMA1, LMX1B, LOX, LOXL2, LPIN1, LRRC19, LRRC34, LRRC36, LRRC39, LRRC9, LRRTM3, MAP2K1, MAP3K15, MCMDC2, MEGF11, METTL21A, MFSD6, MIB2, MPL, MRPS35, MSMP, MYH6, MYO15A, MYOT, MYOZ2, NAA20, NAA50, NANS, NAPEPLD, NAPSA, NCBP2, NEK11, NEMP2, NEXN, NKAPL, NLRP1, NME9, NR2C2, NR6A1, NSUN7, NUP205, NXPE1, OSBPL3, OTC, OVOL3, PACRG, PALLD, PARD6G, PDCD7, PDCL2, PDE5A, PDE6C, PDZRN4, PEA15, PIGF, PIGH, PIN4, PIP, PJVK, PKD1L3, PKD2L2, PLCE1, PP2D1, PPP1R3E, PPP2R3A, PPP2R3C, PRC1, PRDM15, PRKD2, PRKD3, PROSER1, PRTFDC1, PSMA8, PSMG4, PTGR1, PTPN18, RAB43, RAF1, RANBP3L, RAPH1, RARRES1, RASA1, RBM4B, REEP5, RELB, REST, RFC4, RFTN1, RGS20, RIGI, RIPK2, RMC1, RMP64, RNF121, RP9, RRAGC, RUNX2, RXFP2, SAP30, SAV1, SCEL, SCML2, SCRN3, SCUBE3, SCYL3, SEC61A2, SETDB1, SH2D4A, SHOC1, SLC22A4, SLC22A5, SLC24A1, SLC28A2, SLC35E1, SLC47A2, SLC5A10, SLC7A14, SLC9B1, SLIRP, SMC4, SOFU1, SOWAHA, SP2, SPATA1, SPATA21, SPATA9, SPMIP4, SQSTM1, SRSF12, STAR, STK31, STK32C, STPG2, STRN4, SUGCT, SVEP1, SVIL, SYCP2, TAS2R39, TBX20, TEX10, TFEC, TGFB1, TGFB3, TJP3, TM4SF20, TMEM184C, TMEM220, TMEM53, TMLHE, TOM1L1, TOMM20L, TOP6BL, TP53I3, TPGS2, TRAF3IP2, TRAF3IP3, TRMT10B, TRPC5, TRPM3, TSR1, TTC4, TTL, TWNK, UQCC5, VEPH1, VPS13A, VPS37A, VWC2L, WDR62, WNT2B, WTIP, WWP1, XIAP, XPA, ZBTB37, ZBTB48, ZDHHC15, ZFYVE27, ZNF235, ZNF25, ZNF586, ZNF780B, ZNF783, ZNF821, ZSCAN12, ZSCAN30, ZSCAN4, ZSWIM7, ZYG11A

Column: 41467_2022_33140_MOESM5_ESM.xlsx-322320_3_data_set_6842449_rh6lh-OLI_Knn_m11
Caption: segregation, we identified pathways that are differentially weighted in each microglia subtype using gene module**2**  Supplementary Data 2
Genes (196): ABCA2, ABCA7, ABHD17B, ACYP1, ADAM15, ADAMTS4, ADIPOR2, AGA, AIMP2, ANGPTL4, APLP1, APOD, ARSA, ASF1A, ATG12, BOP1, BTD, C1orf198, CA14, CAGE1, CANX, CARD19, CARNS1, CCPG1, CD9, CDC42EP1, CDKN1B, CDKN1C, CEBPZOS, CERS2, CHMP2B, CLIP4, CLK1, CLPTM1, CMPK2, CREG1, CRYAB, CTSA, CTTN, CUTA, CXorf38, CYB5D2, CYBA, CYTH1, DAD1, DAG1, DDB1, DDX18, DEF8, DENND4B, DHCR24, DNAJB9, DPYSL2, EFHD1, EIF2B5, ELOVL1, EML2, EML3, EPDR1, EPHX1, FBXL14, FBXW5, FIS1, FRG1, FSCN1, FTL, G6PC3, GAL3ST1, GATM, GDE1, GNG8, GOLGA7, GPAA1, GPM6B, GPR37, GPRC5B, HACL2, HSP90B1, HTRA1, IGSF8, IPO13, IQCH, JAM3, KIDINS220, KLF15, KRTCAP2, KTN1, LAMP2, LCAT, LGALS1, LGI3, LITAF, LMBRD1, LRRC8E, LZTS2, MAG, MAGT1, MCM7, MFAP3, MMUT, MOG, MPDU1, MSN, NFYA, NIPAL4, NKX2-2, NKX2-8, NKX6-2, NLGN3, NPC2, PAFAH1B2, PAXX, PDGFA, PDIA6, PLEKHB1, PLIN3, PLLP, PLP1, PLXNB1, PLXNB3, PMP22, POLR2G, POMGNT1, PON2, PPP1R14A, PRPF8, PRRG1, PTCH1, PTP4A1, PTP4A2, QDPR, REEP3, RGCC, RHPN1, RNASE1, RRBP1, RXYLT1, S100A1, SALL1, SEC62, SELENOS, SGPP1, SH2D6, SHISA4, SLC12A2, SLC16A1, SLC25A29, SLC2A1, SLC45A3, SLC4A2, SLC66A3, SMAD7, SNF8, SON, SOX10, SPART, SPP1, SPTLC1, SRI, SRSF6, SSR2, ST3GAL4, SUN1, SYPL1, SYT11, TALDO1, TAPT1, TBCB, TECR, TF, TM9SF3, TMCO1, TMED10, TMEM147, TMEM161A, TMEM98, TPRN, TRIM13, TRIP6, TSC22D3, TST, TTC1, TTYH1, TTYH2, TUBB2B, TUBB4A, TYRO3, UBXN4, UNC5B, VWA1, YWHAQ, ZC3H11A, ZCCHC24, ZKSCAN2, ZNF276, ZNF358

Column: 41467_2022_33140_MOESM5_ESM.xlsx-322320_3_data_set_6842449_rh6lh-OLI_Knn_m12
Caption: segregation, we identified pathways that are differentially weighted in each microglia subtype using gene module**2**  Supplementary Data 2
Genes (162): AAGAB, ABITRAM, ACKR1, ADAR, AK8, APOA2, ARFGAP1, ATG2A, AZIN2, B4GALT1, BCL2L11, BPHL, BRAP, C11orf58, CAPN5, CAT, CCDC186, CCDC3, CDK7, CENPP, CFAP299, CFAP43, CFAP61, CLPSL1, COBLL1, COX10, CTDP1, CTSK, CTSS, CWC25, CWF19L1, CYFIP1, DCLRE1C, DDX21, DENND4C, DOK1, DOK3, DPP4, DRG1, DYNC2I1, DZANK1, EHMT2, EPHB2, ERN1, FAM78A, GINM1, GMPR2, GMPS, GNPAT, GRAMD1C, GRM8, GTF2IRD1, GXYLT1, HM13, HNRNPUL1, HPS3, HSDL2, HTR4, IFT54, ING4, IRAK1BP1, KLHL11, KPNA3, LANCL2, LASP1, LMBR1, LMOD3, LRCH4, LRRCC1, MALT1, MEAF6, METTL14, MKNK2, MKRN2, MSL2, NCAPG2, NCF2, NDUFAF6, NOP14, NR2E1, NRP1, NUDCD2, OGN, OSBP, PACSIN2, PARM1, PDCD11, PDIA3, PECR, PIGP, PKHD1, PLXNA2, POLB, POLR3D, PPARGC1B, PPP2CA, PPP6C, PRDM9, PTBP3, PTS, PUS7, PYM1, RAC1, RALB, RAMP3, RANBP3, RFX5, RHBDL3, RIDA, RIOX2, RUSF1, SARAF, SCAP, SELENOO, SERPIND1, SHOC2, SINHCAF, SLC11A2, SLC15A4, SLC2A5, SLC38A8, SLC9A2, SNAP29, SPECC1, SPINT2, SPPL2A, ST6GAL1, STX3, TERF2, TLR3, TRAF1, TRIM24, TRIM62, TRIM63, TRMT61B, TSLIG3B, TTI2, UBE2V2, UBN1, UROD, USP36, USP45, VSIG8, WASF2, WASF3, WBP4, WDR25, WDR75, XK, XPO5, ZBTB49, ZC3HAV1, ZFP30, ZNF205, ZNF280C, ZNF333, ZNF347, ZNF362, ZNF510, ZNF512, ZNF566, ZSWIM4

Column: 41467_2022_33140_MOESM5_ESM.xlsx-322320_3_data_set_6842449_rh6lh-OLI_Knn_m13
Caption: segregation, we identified pathways that are differentially weighted in each microglia subtype using gene module**2**  Supplementary Data 2
Genes (47): ALKBH2, ARHGAP33, ASIC4, ASTN1, ASTN2, ATP8A2, C2orf76, CATSPERT, CCBE1, CCDC91, CNTN5, COLQ, CSF1, E2F3, ENPEP, EYS, GPR137C, GTPBP8, HMOX1, HTR7, IGSF21, IMMP2L, ITK, JPH3, KIAA1217, KREMEN1, LAMA5, LDAH, MACROD2, MAP3K2, MIPOL1, MKLN1, NR2F6, PAMR1, PECAM1, PFKFB2, PODN, PRKG1, SLC2A13, SNTG1, SRRM4, TENM1, TP63, TRAPPC6B, TREML2, UNC5D, WHR1

Column: 41467_2022_33140_MOESM5_ESM.xlsx-322320_3_data_set_6842449_rh6lh-OLI_Knn_m14
Caption: segregation, we identified pathways that are differentially weighted in each microglia subtype using gene module**2**  Supplementary Data 2
Genes (20): ABRA, ARHGAP10, BMP6, CNOT8, DNAAF4, ICA1L, INSC, IQANK1, KCTD7, LEMD2, NT5E, NXN, OGDHL, PRKAG2, RAB2B, RPP14, SLC9A7, SPTA1, WARS2, ZNF124

Column: 41467_2022_33140_MOESM5_ESM.xlsx-322320_3_data_set_6842449_rh6lh-OLI_PG_m1
Caption: segregation, we identified pathways that are differentially weighted in each microglia subtype using gene module**2**  Supplementary Data 2
Genes (784): AADACL3, AASDH, ABAT, ABCA3, ABCB10, ABCC8, ABHD5, ABL2, ACAP3, ACBD5, ACER2, ACOT9, ACOX1, ACTR1A, ADCK2, ADNP2, ADPGK, ADPRM, AHCY, AIDA, AIFM1, ALKBH1, ALKBH4, ALKBH6, ANAPC2, ANGPTL1, ANKRA2, ANKRD24, ANKRD27, ANKS3, ANKZF1, AP3D1, AP4M1, AP4S1, ARFGAP3, ARMC2, ARMC9, ARNT, AS3MT, ASAP3, ASH2L, ASMTL, ASPSCR1, ASXL1, ATAD3A, ATF1, ATP2A1, ATP6V1E1, ATP8B2, ATXN1, ATXN2, ATXN2L, AXIN1, BAZ2A, BBOF1, BCL2A1, BCL2L13, BCL7B, BCL7C, BICRAL, BLM, BOK, BRAP, BRAT1, BRD8, BTBD6, C11orf52, C3orf62, C4BPA, C5orf22, CABIN1, CACNG7, CALR3, CAMTA2, CAPN15, CAPN3, CARM1, CARS2, CASTOR2, CATSPER2, CATSPERG, CBFA2T2, CBL, CCDC12, CCDC125, CCDC146, CCDC167, CCDC192, CCDC61, CCDC73, CCNE1, CCNT1, CD46, CDH6, CDK10, CDK5RAP1, CENPK, CEP104, CEP164, CEP250, CFAP141, CFAP61, CHD1L, CHP1, CHTOP, CIAO2A, CIAO3, CIAPIN1, CIMAP3, CKM, CLCN5, CLDN15, CLEC4D, CLP1, CLPX, CMTM4, CMTM5, CMTR1, CNEP1R1, CNST, CNTNAP1, COL23A1, COPS3, COPS4, COQ3, COX19, CPLANE2, CPT1B, CREBZF, CRK, CRLF3, CRTC1, CRYZL1, CSAD, CSNK1G1, CTC1, CTCF, CTDSPL2, CTNS, CTR9, CUL4A, CUL9, DAP3, DARS2, DCAF11, DCAF12, DCAF7, DDO, DEPDC1B, DGLUCY, DHDDS, DHTKD1, DHX57, DIS3, DIS3L, DLAT, DLEC1, DMRTC2, DNAI3, DNAJA3, DNAJB12, DNAJB7, DNAJC11, DNAJC17, DNAJC7, DNASE1L2, DNMBP, DPH1, DPP3, DPP9, DPRX, DPY30, DRC8, DRGX, DSCAM, DUOXA1, DUS2, DUSP11, DVL2, EARS2, EFNA4, EFTUD2, EIF2AK2, EIF3I, ELMOD3, ELP6, EMB, ENDOV, ENGASE, ENOSF1, EPS15L1, ERGIC2, ERI3, EVI5L, EXD3, EXOC7, EXOSC1, EXOSC5, EXOSC8, EXTL3, FAF2, FAM124B, FAM131C, FAM186A, FAM219B, FAM227A, FAM3D, FANCC, FANK1, FARSB, FAT1, FBXL18, FBXO10, FBXO28, FBXO42, FBXW8, FCF1, FCSK, FGD1, FGFBP3, FHIP2B, FITM2, FKBP14, FKBP9, FLYWCH1, FMO4, FN3KRP, FNBP4, FNTA, FOXJ1, FOXK2, FOXRED1, FPGS, FRMD3, FUCA2, FUT7, FXR2, FYCO1, GABPB2, GANAB, GAPDHS, GATAD2A, GATAD2B, GCDH, GCLM, GCN1, GEMIN2, GEMIN5, GGA1, GGA3, GINS1, GIT1, GIT2, GLI2, GLIPR1L2, GLYR1, GMEB1, GMEB2, GMIP, GNB5, GNG7, GNPTG, GOLGA1, GPAM, GPKOW, GPR108, GRAMD1B, GRAP2, GREB1, GRHPR, GRID2IP, GRIN3B, GRK4, GRK5, GTF2H3, GTF3C2, HADHA, HADHB, HAPLN2, HDAC1, HDAC6, HDHD5, HECTD4, HEXD, HIPK4, HLA-DQA1, HLCS, HMCN1, HMGCL, HMGXB4, HOOK2, HOXB8, HPS4, HS3ST6, HSCB, HSDL1, HTATIP2, HVCN1, IDE, IDUA, IFT46, IFT52, IGFLR1, IL10RB, IL2, ILF3, ILK, INPP5B, INTS1, INTS3, INTS9, IRF2, ITIH3, JAM2, JUP, KAT7, KATNIP, KDM4B, KDSR, KHDC4, KHDRBS1, KIF11, KIF17, KIF3B, KIFBP, KIN, KLF13, KLHDC10, KLHDC2, KLHL18, KLHL27, KLHL41, KLRF1, KNG1, KPNA6, LAS1L, LENG8, LEPROT, LHFPL6, LIAS, LIPT1, LMAN2L, LPCAT3, LRSAM1, LSM12, LZTR1, MAJIN, MAML1, MAP3K11, MAPK1, MARK2, MARK4, MAU2, MCM3AP, MCOLN1, MDC1, MECR, MED1, MED11, MED16, MEGF8, METTL16, METTL6, MFSD11, MIB1, MIF4GD, MIGA1, MKNK1, MLLT11, MLLT6, MMAB, MMS19, MORF4L1, MPHOSPH9, MRNIP, MRPL45, MRPL48, MTA1, MTA2, MTCH2, MTF1, MTFMT, MTIF2, MTRF1, MUC13, MUTYH, MXD1, MYBBP1A, MYH7B, MYL5, MYO1C, MYO1F, MZF1, NAA50, NDFIP1, NDUFS2, NECAP2, NEMF, NF2, NFKBIL1, NHERF1, NIBAN2, NIN, NINL, NIT2, NKIRAS1, NMT1, NOP53, NOP58, NPC1L1, NPLOC4, NPRL3, NPSR1, NR2C2, NTHL1, NUB1, NUDCD3, NUDT15, NUDT9, NUP160, NUP85, NUP88, NVL, OGDH, OPA3, OPTN, OSGEP, OTULIN, P2RX4, P4HB, PAFAH1B1, PAICS, PAN2, PARP16, PARP4, PATL1, PCSK7, PCYOX1L, PDCL2, PDE6D, PDK3, PDXDC1, PEX10, PEX14, PEX26, PEX6, PGD, PGS1, PHACTR4, PHAF1, PHKG2, PHYKPL, PI4KA, PI4KB, PIAS4, PIGP, PIGU, PKN1, PKNOX1, PLA2G6, PLAA, PLBD2, PLCG1, PLD3, PLD5, PLEKHM2, PLOD3, PM20D1, PMM1, PMPCA, PNO1, POFUT1, POLDIP2, POLDIP3, POLG2, POLH, POU6F1, PPARD, PPFIA1, PPIB, PPIL2, PPIP5K1, PPP2R2D, PPP4C, PRDX3, PRKAR2A, PRKDC, PRPF40B, PRPF6, PRPSAP1, PRRC2B, PRXL2C, PSKH1, PSMA6, PSMC2, PSMF1, PTGES3, PTPN18, PTPN21, PXN, PYGB, QRSL1, QSOX1, QTRT1, R3HDM2, RAB11FIP3, RAB1A, RAB35, RAB43, RAB44, RAB7A, RAB8B, RAD51D, RAD52, RAD9B, RBL1, RBM23, RBM5, RBM6, RCC1L, REEP1, REXO4, RFK, RHBDF2, RHBDL1, RHOU, RILPL1, RINT1, RIOK3, RIPK2, RNF10, RNF114, RNF115, RNF149, RNF214, RNF24, RNF4, RNFT2, RNPEP, RPAP1, RPS2, RPS6KB1, RPS6KL1, RRN3, RRP1B, RTN4RL1, RUFY1, RUFY2, RUVBL2, RWDD2B, S100PBP, SBNO1, SCAMP2, SCAMP4, SCCPDH, SCIMP, SCLY, SCML2, SCPEP1, SCRN2, SELENON, SELENOT, SEMA4B, SEMA6C, SERINC3, SERPINA4, SFI1, SFT2D1, SFXN4, SH3BP1, SH3GL1, SIRT3, SKA2, SLA2, SLC17A5, SLC1A4, SLC22A3, SLC25A16, SLC25A18, SLC25A23, SLC25A43, SLC26A11, SLC26A6, SLC26A9, SLC30A5, SLC31A2, SLC38A10, SLC43A2, SLC44A2, SLC51A, SLC68A1, SLC7A6OS, SLC8B1, SMARCB1, SMARCC2, SMC3, SNF8, SNRNP48, SNUPN, SNX2, SOAT1, SOCS7, SP140, SPAG17, SPG21, SPG7, SPI1, SPNS1, SPRTN, SPTSSA, SREBF1, SRSF10, SSH1, SSH3, STAT2, STAT5B, STK31, STX5, SUGP2, SURF4, SUZ12, SVOPL, SYNRG, TADA2A, TAF6L, TAF8, TANGO6, TBC1D13, TBC1D2, TBC1D22B, TBC1D9B, TCTN1, TDP2, TECPR1, TEX264, TFCP2, TGS1, THAP8, THRAP3, TIMELESS, TK2, TM9SF4, TMBIM1, TMCO6, TMED2, TMEM106B, TMEM138, TMEM143, TMEM14A, TMEM222, TMEM38A, TMEM39B, TMEM67, TMOD3, TMPRSS9, TNFRSF11A, TNPO2, TOM1L2, TOP3A, TOP3B, TPMT, TRAFD1, TRAM2, TRIM27, TRIM62, TRIP4, TRMO, TRMT10A, TRPM1, TSC2, TSC22D4, TSG101, TSLIG1, TTC31, TTI2, TUBGCP5, TXNIP, TYSND1, TYW5, UBA3, UBE2B, UBE2D4, UBE3B, UBIAD1, UBTD2, UBXN7, UBXN8, UCKL1, UNC45A, UPF3A, UQCC1, URM1, USP13, USP16, USP20, USP28, USP4, USP42, UTP6, VAC14, VANGL2, VDAC2, VEZT, VGLL4, VIPAS39, VIPR1, VMAC, VPS16, VPS35L, VPS4B, VPS51, VPS53, VPS9D1, WBP1L, WBP4, WDFY1, WDR3, WDR5, WDR76, WIPF2, WIPI2, XKR7, XPC, XPNPEP3, XRCC1, XRCC2, XYLB, YARS1, ZAP70, ZBTB10, ZBTB37, ZBTB49, ZC3H4, ZC3H7B, ZCCHC14, ZCCHC17, ZCCHC8, ZCRB1, ZDHHC16, ZDHHC5, ZDHHC8, ZFYVE1, ZFYVE9, ZGRF1, ZKSCAN1, ZNF14, ZNF143, ZNF157, ZNF160, ZNF2, ZNF224, ZNF251, ZNF282, ZNF285, ZNF335, ZNF341, ZNF346, ZNF414, ZNF416, ZNF426, ZNF43, ZNF444, ZNF446, ZNF529, ZNF569, ZNF606, ZNF625, ZNF671, ZNF692, ZNF713, ZNF74, ZNF746, ZNF75A, ZNF76, ZNF786, ZNF789, ZNF805, ZNHIT2, ZRANB1, ZSCAN2, ZSCAN4, ZSWIM5, ZSWIM8, ZYG11B

Column: 41467_2022_33140_MOESM5_ESM.xlsx-322320_3_data_set_6842449_rh6lh-OLI_PG_m2
Caption: segregation, we identified pathways that are differentially weighted in each microglia subtype using gene module**2**  Supplementary Data 2
Genes (634): AAMP, ABTB1, ACHE, ACSL3, ACSL4, ACTA1, ADARB1, ADCYAP1, ADGRV1, ADIRF, ADISSP, ADRA1A, ADRA1B, AHRR, AHSA1, AK1, AKAP11, AKAP12, AKIP1, AMOT, ANAPC11, ANKRD29, ANKRD46, ANKRD9, ANOS1, ANTKMT, ANXA2, AP1S2, AP2B1, AP3M2, AP3S1, APLP2, APOLD1, APRT, APTX, ARF5, ARHGDIG, ARPC5, ASB8, ASNS, ASPH, ATF4, ATL2, ATP1A4, ATP1B1, ATP2B3, ATP5F1C, ATP5F1D, ATP5IF1, ATP5MC1, ATP5PB, ATP6AP2, ATP6V1A, ATP6V1F, ATP6V1G1, AURKAIP1, AZIN1, B3GAT2, B3GLCT, BAG1, BASP1, BEX3, BEX5, BLOC1S2, BLVRB, BNIP3, BOLA1, BOLA3, BRI3, BTF3, BZW1, C12orf75, C12orf76, C15orf61, C1D, C2orf80, C8orf88, CA7, CA8, CACNG2, CADM3, CALB1, CALM2, CALM3, CALY, CAMK2N1, CAMLG, CAPN1, CAPRIN2, CARMIL3, CBLN4, CCDC112, CCDC124, CCDC127, CCDC136, CCDC32, CCDC85B, CCDC9, CCNI, CCNJL, CCT7, CD74, CDC14B, CDK5RAP3, CDKL5, CDKN2D, CDO1, CEND1, CEP15, CFAP36, CHGB, CHL1, CHMP1A, CHMP2A, CHMP5, CHRNA2, CIAO2B, CIRBP, CISD1, CISD3, CIT, CITED1, CLEC2L, CLTA, CLTC, CLU, CNTNAP4, COL4A6, COMTD1, COPS7A, COPS8, COX5B, COX7A2, COX7A2L, COX7B, COX8A, CPE, CPNE7, CRH, CRHBP, CRYBB2, CTNNA1, CTSL, CUEDC2, CWC15, CXADR, CXCL14, CXXC4, CYB561, CYB5R1, CYP1A1, CYP2J2, DAAM1, DAGLA, DBX2, DDAH1, DDX24, DDX5, DHX40, DIPK1B, DLK1, DMAC1, DNAJB6, DNAJC24, DOCK11, DPM3, DSEL, DSTN, DUSP14, EBP, EEF1E1, EEF1G, EEF2, EFHC1, EIF1, EIF1B, EIF3K, EIF4G1, EMC9, EML4, ENDOG, ENPP5, EPN3, ERLEC1, ETFB, EXOC3, EXPH5, FABP5, FADS2, FAM20C, FAM241B, FAU, FBLL1, FEM1C, FFAR4, FHL1, FKBP2, FKBP3, FMC1, FNDC5, FOS, GABBR1, GABRA3, GABRA6, GAD1, GADD45B, GADD45GIP1, GAP43, GATA3, GBX2, GCC2, GDAP1, GDI1, GDI2, GET1, GGNBP2, GLI4, GNAS, GOLPH3L, GOT1, GPC1, GPR107, GPR162, GPR37L1, GPRASP1, GPS1, GRB2, GRIN3A, GSG1L, GSTA4, GUK1, HACD3, HARS1, HCN3, HDIP1, HES7, HNRNPA0, HNRNPH2, HOOK3, HPCAL1, HPRT1, HRAS, HRH3, HSP90AA1, HSPA9, HSPH1, HTR2C, HTR5A, IDH3B, IFI27L2, IFT22, IFT57, IGFBP2, IGFBP4, IGFBP6, IGIP, IGSF1, IMP4, IMPACT, ING2, IRAG1, ISOC1, ITM2C, KCNC4, KCNK3, KCTD17, KHSRP, KIF9, KIT, KLHDC3, KLHL26, KRT17, L3MBTL3, LAMB4, LBH, LGALS3, LGI2, LIMK1, LIN7B, LIN7C, LMNA, LRIF1, LRRC49, LSM5, LUZP1, LY6E, LYPD6B, LYSMD2, LYSMD4, MAGED1, MAOB, MAP1LC3A, MAP7D2, MAP9, MARCKS, MAST1, MDH2, MED10, MED19, MED21, MEIS3, METTL26, MGAT4C, MMP17, MMUT, MOAP1, MPI, MPP1, MRI1, MRPL14, MRPL17, MRPL3, MRPL32, MRPL40, MRPL41, MRPL51, MRPL52, MRPL55, MRPS21, MRPS34, MT3, MTA3, MTCH1, MTDH, MTFR1L, MTIF3, MYF6, MYG1, MYL11, MYL12B, MYO1B, MZT1, NAA10, NAA38, NAP1L2, NAP1L3, NCAN, NDUFA12, NDUFA13, NDUFA2, NDUFA3, NDUFA6, NDUFA8, NDUFAF3, NDUFAF4, NDUFB11, NDUFB2, NDUFB3, NDUFB5, NDUFB7, NDUFB9, NDUFS3, NDUFS5, NDUFS6, NDUFS8, NDUFV1, NDUFV2, NEFH, NEFL, NEFM, NEU4, NEXMIF, NICOL1, NME1-NME2, NMT2, NOVA1, NQO1, NR2F2, NRIP1, NSF, NTNG1, NTRK2, NUCLEOLIN, NUDC, NUDT14, NUDT16, OAT, OAZ1, OGFRL1, OPRM1, OTOS, OXLD1, PACS1, PAFAH1B3, PARD6A, PATJ, PCDH8, PCNA, PCNX4, PCP4, PCSK1N, PDCD6IP, PDZD11, PEG3, PFDN6, PGBDF, PGM1, PGP, PHAX, PHB1, PHF10, PHPT1, PIBF1, PJA2, PKIA, PKIB, PLEK, PLEKHO1, POLE4, PPP1R35, PPP2CB, PPP2R5D, PRDX2, PRDX6, PRKAR1A, PRPF31, PRPF4, PRXL2A, PSMA1, PSMA4, PSMB1, PSMB10, PSMB2, PSMB3, PSMB4, PSMB5, PSMB6, PSMC5, PSMD10, PSMD14, PSMD2, PSMD6, PSMD7, PSMD8, PTGES2, PTGIR, PTHLH, PTN, PTP4A3, PTPN3, PUF60, PURA, PUS7L, PVALB, PXDNL, PYGM, PYURF, QPCT, RAB10, RAB14, RAB2A, RAB39B, RAB5IF, RABAC1, RBBP7, RDH5, REX1BD, RFXAP, RGS16, RGS7BP, RGS8, RNF128, RNF208, RNMT, ROMO1, RPL10A, RPL18A, RPL23, RPL27, RPL28, RPL31, RPL35, RPL35A, RPL36AL, RPL38, RPL8, RPLP0, RPLP1, RPLP2, RPS11, RPS13, RPS15, RPS16, RPS18, RPS23, RPS25, RPS28, RPS3, RPS5, RUSC1, RWDD2A, S100A13, SAC3D1, SALL2, SBDS, SCAND1, SCG2, SCG5, SCGN, SCN1B, SCN9A, SDC3, SDF2, SDHD, SEC11C, SEC23A, SEC61G, SELENOM, SERF2, SERGEF, SERINC1, SERPINE2, SETD6, SFXN3, SGPP2, SHF, SHOX2, SKIC8, SLC17A6, SLC1A6, SLC24A3, SLC25A11, SLC25A14, SLC25A27, SLC25A3, SLC25A4, SLC39A12, SLC5A7, SLC6A1, SLC6A15, SLC6A7, SLC9A6, SMAD1, SMARCA1, SMARCA5, SMS, SNAP25, SNCG, SNN, SNRPD1, SNX10, SNX3, SOD1, SPARC, SPARCL1, SPRYD3, SRP14, SSB, SST, STARD10, STIP1, STMN2, STOML2, STRAP, SUCLA2, SYF2, SYT17, TAGLN3, TCEAL2, TCF7L2, TEKT1, TERF2IP, TGFBR3L, THOC3, THY1, TIMM17A, TIMP2, TIPRL, TM2D3, TMEM130, TMEM132A, TMEM160, TMEM165, TMEM178A, TMEM35A, TMEM47, TMEM9, TMIE, TOMM20, TRAPPC3, TRAPPC4, TRO, TRPM8, TSEN34, TSLIG3A, TSPAN2, TSPO, TSPYL4, TSTD1, TUBA8, TUBB, TUBB2A, TUBB4B, TUFM, TXN2, UBB, UBE2I, UBE2J1, UBE2Q1, UBE2S, UBL5, UBXN1, UGCG, UQCRB, UQCRQ, USP5, VAMP4, VAT1L, VDAC1, VDAC3, VMA22, VMO1, VPS28, VSNL1, VSTM2L, VWC2, WLS, XRCC5, YPEL4, YPEL5, YWHAB, YWHAG, YWHAH, YY1, ZBTB18, ZBTB7A, ZC2HC1A, ZC3H15, ZFHX3, ZIC1, ZIC5, ZNF428, ZNF593, ZNF622
